Gene lists read by software from the paper's tables and supplementary files (Rummagene). Names were converted to human gene symbols, whatever the organism studied; row order is not kept.

Genes (6): PRB3 GPANK1 BAG6 CLIC1 C6orf47 MSH5
Column: PBI-21-2423-s002.xlsx-S1-Unnamed_4
Caption: To fill this gap, we collected population‐level resequencing data from seven studies (Table **S1**)  Table S1 Data source of resequencing datasets involving 4414 soybean accessions. Table S2 Summary of accuracy evaluation for genotype imputation. Table S3 Comparison of GWAS using imputed and raw genotypes. Table S4 List of GWAS QTLs using raw genotypes Table S5 List of GWAS QTLs using imputed genotypes  Click here for additional data file

Paper: PMC10651137
